Paper: PMC8604761
Gene lists read by software from the paper's tables and supplementary files (Rummagene). Names were converted to human gene symbols, whatever the organism studied; row order is not kept.

Column: v1.xml-Table_1-Gasdermin
Genes (6): GSDMA GSDMB GSDMC GSDMD GSDME GZMA
